Source: Rummagene, which extracts columns of genes from supplementary tables. Genes are given as human symbols even where the study used another organism, and not in the table's order.

Genes (9): HSPA6 IRX2 IBSP MMP1 SPARCL1 EPB41L3 FBLN1 THBS1 RGS1
Column: etm-16-06-5031.nxml--Gene
Caption: were ranked according to their FC, and the top 10 DEGs are listed in **Table I**  Top 10 most highly dysregulated genesSPARCL1MMP1IBSPRGS1THBS1FBLN1EPB41L3MEG3HSPA6IRX2

Paper: PMC6257805
